Paper: PMC11927390
Gene lists read by software from the paper's tables and supplementary files (Rummagene). Names were converted to human gene symbols, whatever the organism studied; row order is not kept.

Column: crc-24-0478.nxml-Table_1-Unnamed_0
Genes (6): RAET1E, RAET1G, RAET1L, ULBP1, ULBP2, ULBP3
